Source: Rummagene, which extracts columns of genes from supplementary tables. Genes are given as human symbols even where the study used another organism, and not in the table's order.

Genes (13): ALOX5 BASP1 DYSF IFNGR2 KCNJ2 NCF2 ROPN1L S100A8 S100A9 SECTM1 SIRPA TLR4 TLR8
Column: pbio.3001643.s009.xlsx-Figure_5E-Unnamed_0
Caption: participants categorized based on fatigue severity. Data underlying this figure can be found in **S1 Data**  Excel spreadsheet containing, in separate sheets, all the numerical data underlying Figs 2A–2D, 2F, 3A–3D, 4A–4F, 5A–5F, 6A–6D, 7A–7F, and 8A–8I.(XLSX)  Click here for additional data file

Genes (59): ACSL1 ACTN1 ALOX5 ANXA3 BASP1 BCL6 BST1 CD19 CDA CRISPLD2 CSF2RA CSF2RB CXCR1 DYSF FCGRT FFAR2 FPR1 GCA HAL IL1R2 LILRB3 LIN7A LRRC4 LRRK2 LYN MBOAT2 MBOAT7 MCTP1 MEGF9 MGAM MNDA NCF1 NCF2 NCF4 NFAM1 NLRC4 NPL PADI2 PFKFB4 PRKCD PYGL RASGRP4 RNF24 ROPN1L S100P SLC11A1 SLC16A3 SLC22A4 SLPI ST6GALNAC2 STEAP4 SYK TIMP2 TLR1 TLR4 TLR8 TNFRSF10C VNN2 WDFY3
Column: pbio.3001643.s009.xlsx-Figure_5F-Unnamed_0

Paper: PMC9154185
